Source: Rummagene, which extracts columns of genes from supplementary tables. Genes are given as human symbols even where the study used another organism, and not in the table's order.

Genes (90): WFDC2 DYRK2 LCN2 CEACAM6 PEX1 AGR2 ARID1B TNK2 NCBP2 MYO6 MUC13 VEGFA TRA2A MSLN MT-ND5 PRRC2B TRIM31 DUSP4 SDC1 CDK6 TFF2 EFHC1 KRT18 CYP3A5 DLG1 PCYT1A MT-ATP6 FOLR1 ANKRD36C ANKIB1 FRYL SULT1C2 TNFAIP2 ZNF791 MT-CO1 NHLRC3 MDM2 PAK2 MUC20 TMC5 TFF3 HMBOX1 LSG1 RAPGEF5 OGT S100A6 CEACAM5 MET SENP5 UBXN7 FRS2 IGF2BP3 CPS1 ATP13A3 FAM221A CLDN4 ABCB1 SOX4 MT-CYB MT-ND4 RPS4X CST3 PIGR KRT19 ACAP2 HES1 ONECUT2 CCT2 CXCL3 PCSK7 TACSTD2 MT-CO2 CPSF6 MUC1 SPINK1 MT-ND3 MUC3A TMEM44 TSPAN8 LYZ ZNF292 GATAD1 ORM1 ENC1 DMBT1 HSPB1 CRIP1 KANSL1 FCGBP GDF15
Column: JEM_20230561_TableS6.xlsx-6_DGAC_scRNA-seq-Unnamed_1

Genes (95): HCST ITM2C BMP5 LYAR CLEC2D KLRK1 SAMD3 CLEC2B MATK C6orf15 CXCR4 HOPX APOBEC3H GMFG LSP1 GZMM SRGN CD2 LAPTM5 RPS4Y1 PPP2R5C FYN CXCR3 CCL4 PATL2 VIM CD3G RPL21 HLA-F CD6 MYO1F GZMK TXNIP HLA-DRB1 ZNF683 KLRD1 CRIP1 CHST12 GZMH CMC1 ITM2A CTSW NKG7 CCL4L2 EMP3 FCRL6 CD8A RPL26 RPL23A CD74 CD3E TSC22D3 LCK IFNG TUBB2B GNLY LIME1 KLRG1 CD8B NCOR2 CD3D STK17A CCL5 GLIPR2 GZMB FGFBP2 B2M CST7 PTPRC PRF1 HMX2 RPS27 MT2A GZMA HLA-DPB1 EVL KRTAP2-3 TBC1D10C ID2 S100A4 LAG3 HLA-DPA1 RPL3 ANXA1 CD52 PSMB9 LGALS1 RASAL3 EOMES RPS29 LCP1 SPRR2D ITGB2 APOBEC3G HLA-B
Column: JEM_20230561_TableS6.xlsx-6_DGAC_scRNA-seq-Unnamed_2

Genes (93): LAT CD69 LTB CST1 GPR171 SPOCK2 GPSM3 EMP3 LEPROTL1 GPR183 ANKRD1 IFITM1 PBXIP1 GKN1 UPK2 NCOR2 S1PR4 NKAIN4 ARHGAP15 GIMAP4 ACAP1 GIMAP5 C4B MAL SCUBE3 CD3D MYC HLA-B NCCRP1 LEF1 CD3G SPRR2A AQP3 OR6A2 ARID5A TSHZ2 IL7R BMP5 TCF7 C6orf15 PIK3IP1 STING1 PIM1 PIM2 NFKBIA NPPB LDHB SELL CCR7 AKAP12 JUNB TRAT1 CD40LG RCAN3 TUBB2B ARL6IP5 CD6 PLD5 FLT3LG SLC2A3 GMFG GIMAP7 PCDHA9 TRADD SOCS3 B2M HMX2 CD5 CD2 KRTAP2-3 FGF19 EDN2 MMP10 DUOX2 CD52 GKN2 ARID5B BIRC3 CD48 KRT79 IL2RG PCDHGC3 FOS LCK CD27 VIM DGKA DUOXA2 FGB PCDHA12 TNFRSF25 S100A4 CD3E
Column: JEM_20230561_TableS6.xlsx-6_DGAC_scRNA-seq-Unnamed_3

Genes (99): MT-CYB CXCL3 ANPEP KRT18 CD9 TFF1 WFDC2 IDH1 S100A6 CEACAM5 MDK TPPP3 CLDN18 FTH1 FABP5 FTL IFITM3 MT-ND5 CA2 FCGBP FGFR2 SPINK1 CAV2 LYZ LCN2 S100A14 SLPI AKR1B10 AQP5 ALDH3A1 TMC5 MET REG4 FABP1 ZG16B DMBT1 PIGR CDK6 CENPV SDC1 RNASE1 CRIP1 ADH1C APIP KRT19 SEC61G SOX4 ANXA10 GATAD1 MUC1 CLDN4 CST3 WDR11 MT-ND4 LAPTM4A IFI27 CKB CAPZA2 RPS12 H1-0 SULT1C2 GSTP1 ANXA13 HSPA1A MSLN PHGR1 TSPAN8 AGR3 H1-2 TFF2 ONECUT2 FBP1 AKR1C3 IGFBP2 MT-ND3 ENC1 HSPA1B TFF3 IGF2BP3 TM4SF20 KRT7 MT-CO2 CEACAM6 ID3 HES1 MYO6 OLFM4 AGR2 GSTM3 ADIRF MT-ATP6 MUC3A MIA MT-CO1 TRIM31 HSPB1 GAL ARL14 TM4SF1
Column: JEM_20230561_TableS6.xlsx-6_DGAC_scRNA-seq-Unnamed_4

Genes (91): DYNLT5 ELANE SPARCL1 HLA-DPB1 BIN2 CD53 GLIPR2 MS4A14 RAC2 CD74 TREML1 ACAP1 TBC1D10C S100A4 LIMD2 VENTX GIMAP4 TSC22D3 LDHB CST7 CD37 CCL5 GZMA LGALS1 CD7 NCOR2 STK17A LITAF HCST LSP1 IFITM2 EVL SRGN HCLS1 RNASE3 GMFG FPR2 EMP3 HLA-DPA1 HGF CD48 FCER1G VIM CD2 GYPC GIMAP7 TUBA1A CCL4 GNLY IFITM1 TRAF3IP3 ITGB2 EVI2B PRF1 CXCR4 CD52 GZMH HLA-DRA HLA-DRB1 KCNK13 PPP1R17 PTPRC SERPINB10 KLRB1 GZMM LCP1 CD1A CD247 HOPX CLEC2B FCGR3A ADAMDEC1 APOBEC3G NKG7 LAPTM5 CLEC4D ISG20 TYROBP CD3D WIPF1 ALOX5AP LCK LINGO2 CTSW FGFBP2 MYO1F KLRD1 GPSM3 GZMB CXCR1 CD3E
Column: JEM_20230561_TableS6.xlsx-6_DGAC_scRNA-seq-Unnamed_5

Genes (99): KLK10 ANXA10 IFI27 GDF15 FTL AGR3 KRT7 ACHE TMC5 CYP3A5 LCN2 RNASE1 FTH1 ARL14 ASS1 AKR1C3 MYO15B DEFB1 CLDN18 MUC20 TFF1 MT-ATP6 CLDN4 KRT19 CD9 ISG20 MDK MUC3A S100A6 TM4SF4 SPINK1 H1-0 KLK8 CTSB GSTP1 TFF2 SYTL2 HLA-B KRT17 SYT8 DUOXA2 COXFA4L3 MT-ND4 PLAUR ISG15 B2M IGFBP2 SORBS2 SLPI PRAP1 MT-ND3 BPIFB1 ATF3 PSAP TSPAN8 RPS12 CEACAM5 TES CXCL17 ADIRF DUOX2 PLAC8 HSPB1 IFI6 TM4SF1 COL6A1 PSCA MYO6 FABP1 H1-2 APOL1 MT-CO2 WFDC2 BBC3 MT-CYB TACSTD2 HPGD AGR2 CEACAM1 RAMP1 CST3 S100A14 KRT18 CD55 CDHR2 EPS8L1 H2AC6 SOX4 TFF3 MXD1 NPC2 MUC13 LAMB3 IFITM3 CLDN3 CEACAM6 MSLN TIMP2 MUC1
Column: JEM_20230561_TableS6.xlsx-6_DGAC_scRNA-seq-Unnamed_6

Genes (93): ACTB UBE2C PCM1 IER5L ONECUT2 ANPEP LAPTM4A GIPC3 FCGBP MT-ND6 PILRB CCNB1 H4C3 MT-CO1 CDK5RAP2 KIF20B VEGFA TBCD TBC1D31 KRT18 TFF3 TACC3 H2BC9 IGF2BP3 MT-CYB CDKN2D PHIP SDC1 UBXN11 ENC1 GSTP1 H2BC15 RRM2 ANXA10 CXCL2 FGFR2 MT-ATP6 CCDC18 AGR3 H1-10 KRIT1 TOP2A CKS2 HSPA1B PIF1 UBE2S STMN1 TCL1B SOX4 KRT73 LYZ KRI1 HSPA1A CDC20 PTTG1 APOLD1 SEC61G MT-ND4 MT-ND5 TRA2A CENPF CCT2 SPINK1 CEACAM6 MYC GPSM2 CRIP1 MIS18BP1 CENPV RTKN2 ASCL2 MT-CO2 IDH1 H1-0 HMGB2 HES1 ID3 ADIRF HNRNPH1 CTCF FTL H1-3 NDE1 AGR2 FABP5 CXCL3 ANKIB1 TRIM59 CLDN5 SCLT1 USP24 NCBP2 CA2
Column: JEM_20230561_TableS6.xlsx-6_DGAC_scRNA-seq-Unnamed_7

Genes (85): MT-CO2 WNT7A MT-CO1 GIMAP5 MT-ATP6 MT-ND3 IKZF1 SLC38A11 TSC22D3 GPR171 HEMGN AAK1 PIK3IP1 ZDHHC19 SLC2A3 CD3D LRRN3 TCL1B STAT4 TCF7 TESPA1 CCR7 LY6D LUC7L3 RAPGEF6 PDE3B LTB CD6 TRAF3IP3 PCSK7 STMN3 ODF2L CLEC2D CRYGN PTPN7 SPOCK2 BCL11B NEFL MT-ND4 RSRP1 FLT3LG NKTR FLT4 CAMK4 MYO1F IL7R ARHGAP15 STK4 COL19A1 SELL ZAP70 PTPRC ITK CD3E ANKRD44 DGKA P2RY8 TSHZ2 DTX1 LEF1 ADH1C GPR82 MAL CD2 EVL ACAP1 RIC3 NCOR2 CXCR4 ANKRD12 RORA SYNE2 TNFRSF25 LIMD2 MT-CYB GPR155 CASP8 CELF2 KRT1 ARID5B CD69 GIPC3 TXNIP GOLGA8B LAT
Column: JEM_20230561_TableS6.xlsx-6_DGAC_scRNA-seq-Unnamed_8

Genes (98): TGFB1 IFITM2 RPL21 LIMD2 LCP1 CD53 CCL5 KLRD1 HCST BMP5 CCL4 FMNL1 PRF1 TSC22D3 IGFBP7 CD300A STK17A SAMD3 SPON2 RPS3A GZMH GZMA KLRF1 DOK2 RPS29 ITGB2 BIN2 SH2D1B MAPK1 B2M KLRB1 HLA-B PLAC8 LSP1 TXK SRGN MATK HOPX TBC1D10C WIPF1 PTGDR IFITM1 MYO1F XCL2 TYROBP XCL1 GNLY HLA-F NKG7 CD7 GLIPR2 CD247 PIP4K2A NCR3 KLRK1 KLRC1 KLRC3 RPS6 ACAP1 CLIC3 SUN2 TXNIP CST7 CCL3 CHST12 FCRL6 RAC2 PRSS23 AOAH RASSF1 LAT2 CTSW ALOX5AP CCND3 DDIT4 GZMB RPL26 ID2 APOBEC3G IL2RB EVL TNFRSF18 RPL23A FCER1G RPL34 C1orf21 S100B IL2RG RPL3 RPS27 FGFBP2 FGR CMC1 PYHIN1 TMIGD2 CLEC2B GZMM FCGR3A
Column: JEM_20230561_TableS6.xlsx-6_DGAC_scRNA-seq-Unnamed_9

Genes (100): CRIP1 FGFR2 LRRC26 CDCA7L GAL CKB ANXA10 TOP2A CA2 FTH1 NTS TXNDC5 PSIP1 TFF3 SDC1 AGR3 CXCL2 MUC1 SLC2A4RG H1-4 IFI27 STMN1 PTTG1 CKS2 RRM2 DMBT1 WFDC2 UBE2C TUBA4A GSTP1 HES4 TMC5 KIF20B UBE2S HSPA1B MTMR4 MT-CO2 FCGBP MT-CYB LYZ LGMN ASCL2 H4C3 TFF1 CEACAM5 HSPB1 MDK CDKN2D MT-ND4 REG4 S100A6 NUP160 MT-CO1 FTL CENPF HMGB2 ID3 RPS29 AQP5 MIA TFF2 OLFM4 FAM111A ANPEP FABP5 SRRT TACC3 RNASE1 NUP210 IFITM3 MT-ATP6 KRT18 GSTM3 SPINK1 RIF1 ZG16B MT-ND5 MT-ND6 EGFR SLFN13 CLDN18 ATP13A3 EED CST3 SULT1C2 PGC H1-3 RPS12 UBXN11 SEC61G AGR2 H1-10 ADH1C CENPV HSPA1A ADIRF H1-0 CEACAM6 CXCL3 TSPAN8
Column: JEM_20230561_TableS6.xlsx-6_DGAC_scRNA-seq-Unnamed_10

Genes (96): SLC6A19 SC5D LGMN GSTP1 TFF1 GSTM3 RPL3 ANXA13 MYC NTS DGKB BEX5 FST THEM4 ZNF433 CYP2W1 CENPV MEGF11 TARS3 ALDH3A1 AKR1C2 ELAPOR2 TM4SF4 RAMP1 KRT18 MT-CO2 MMP7 FAM184A AMIGO1 RDX FABP1 AQP5 AKR1B10 TTC19 RXRB PPP1R3F AKR1C3 IDH1 MXD4 SH2D2A KRT19 FABP5 ADH1C MMP1 MT-ND5 SPINK7 C1orf174 SNCG MT-ND4 SYT8 MUC6 TSPAN8 MT-ATP6 MED11 CXCL3 LYZ BEX2 SLC1A3 AKR1C1 CLDN18 MT-CO1 ADIRF ZNF287 PTGR1 FBXL22 TMEM175 S100A2 HSPB1 DMBT1 S100A14 ZG16B HILPDA MT-CYB SOX5 CA2 PTGER2 FTL EAF2 PGC NCOR1 SPINK5 REG1A FBP1 ANXA10 CKB TMC5 THBS1 UGT2B15 ID3 LY6D LRRIQ3 SULT1C2 AGR2 ARL14 MUC1 LIPF
Column: JEM_20230561_TableS6.xlsx-6_DGAC_scRNA-seq-Unnamed_11

Genes (100): LILRB2 RPL26 MS4A6A SERPINA1 SPP1 SLC11A1 S100A12 CFP CYBB CSTA SPI1 BCL2A1 TYMP HCST CD74 LILRA5 FCN1 TGFBI LSP1 SAMHD1 VIM S100A9 HLA-DRB1 ZEB2 CD36 GLIPR1 HLA-DQB1 CLEC7A LCP1 PSAP CST3 HMOX1 CD53 MS4A7 HLA-DPB1 AP1S2 MAFB CSF1R FGL2 ASGR1 VCAN CPVL NAMPT S100A4 HLA-DQA1 TNFSF13B ACTB NCF2 LST1 FCGR2A CFD SRGN LY96 NPC2 RGS2 GMFG LRRC25 FTH1 AIF1 HLA-DPA1 CD52 C1orf162 GLUL CTSS EVI2B LTA4H IFI30 RNF130 FCGR3A EMP3 CTSL HLA-DRA FCGR1A LAPTM5 LY86 HLA-DMA FCER1G TIMP1 MNDA FPR1 CD163 LGALS1 STXBP2 LYZ TYROBP FOS RNASE6 HCK CEBPB RPL34 S100A8 CD14 CD68 MEF2C CTSB ITGB2 IFITM3 ARRB2 FTL KCTD12
Column: JEM_20230561_TableS6.xlsx-6_DGAC_scRNA-seq-Unnamed_12

Genes (76): GZMA GMFG HCST GIMAP7 KIR3DL1 CD52 GIMAP4 GZMK CD3E KRT73 TBC1D10C CD3D ANKRD44 LIM2 CD2 CD247 EVL ZNF683 FGFBP2 LINGO2 ZNF80 TCL1B UNC45B ITGB2 CLEC2D CD37 FCGR3B CCL4 ACAP1 NKG7 LAPTM5 CD53 GZMB GRAPL GML HLA-B NCOR2 PRF1 IL5RA CCL5 GZMM TNNT3 MYO1F LCN10 KLRD1 TXNIP TRAF3IP3 KRT72 C4orf50 SRGN CDHR1 TMEM244 CXCR4 ALOX5AP IL2 CTSW STAT4 KLRG1 CXCR2 POU3F1 GZMH IKZF1 CXCR1 CST7 CLEC4D KLRK1 PTPRC RGPD3 KLRB1 PTPN7 TSC22D3 PZP DDIT4L CYP4F22 NEFM GNLY
Column: JEM_20230561_TableS6.xlsx-6_DGAC_scRNA-seq-Unnamed_13

Genes (91): ANXA10 RRM2 DNAJB1 TPM2 KLK8 TCL1B UBE2S JUNB S100A6 AGR2 RAMP1 LCN10 GSTM3 MDK LAMB3 ISG15 S100A14 SPINK1 PRAP1 SLPI BPIFB1 CD55 GAL PSCA LDHB ISG20 TFF1 TIMP1 APOA2 GDF15 TACSTD2 ST3GAL1 AKR1C3 RPS4Y1 GSTP1 PLAUR SOCS3 KLHL34 NFKBIZ CST3 RPS12 CXCR5 KLHL42 IGFBP2 PRSS1 TUBB3 PSAP BMAL2 KRT19 EGR1 KRAS ANKRD36C KLK7 FABP5 MT-ATP6 TIMP2 NEFL KRT1 DUSP4 CDHR2 LAMA3 ZDHHC19 CYTH1 FLT4 COL19A1 CLEC17A TANGO6 CDO1 NPW APOA1 CLDN18 WNT7A LYZ HES4 GKN2 FTL H1-2 NEFM KRT7 HPGD MUC1 TMC6 DUSP2 CMAS SLC5A5 IFI27 AKR1C2 MSMB RGS5 IFI30 PRSS2
Column: JEM_20230561_TableS6.xlsx-6_DGAC_scRNA-seq-Unnamed_14

Genes (100): TFF3 KRT6A ALDH3A1 CA2 CXCL1 GSTP1 PTGR1 GSTM3 GAL TFF2 TSPAN8 TUBB3 UBE2S HSPB1 KLK6 IGFBP6 ADIRF TFF1 APIP S100A2 ORM1 KRT7 FTH1 KRTAP2-3 CKS2 RGS5 PPP1R14A S100A14 RRM2 FTL KLK8 AREG CAPZA2 CKB LY6D MMP7 CALB1 REG4 CENPF PRAP1 ADH1C RBP1 TOP2A G0S2 HMX2 AGR2 CDC20 NPW CXCL5 PRSS2 CXCL3 PTTG1 ANXA13 KRT18 ANXA10 LYZ HMGB2 SPINK1 AKR1C3 TES AKR1C2 AKAP12 FABP1 SEC61G STMN1 FCGBP CAV2 FABP5 UBE2C AKR1C1 CCNB1 ACTB PCDHGB7 MSLN GDF15 NOS2 SDC1 TM4SF1 AKR1B10 IFI27 IGFBP2 MDK CENPV TPM2 CD9 KRTAP3-1 CCT2 LCN2 DKK1 MT1E ID3 NCBP2 PHLDA1 PIGR HPGD CAV1 H1-2 S100A6 TM4SF4 KRT19
Column: JEM_20230561_TableS6.xlsx-6_DGAC_scRNA-seq-Unnamed_15

Genes (99): CD248 ATP2B4 AEBP1 AQP1 TPM2 RAMP1 TIMP1 SPARC HP NUCB2 NNMT IGFBP7 COL1A2 COL5A1 TUBA1A C1S IL6ST SLC39A8 COL1A1 SERPINB2 FLNC C1R PLAT MT1E MYL9 SLPI UPK3B EMP3 ARID5B FLRT2 TIMP2 SERPINE1 RARRES1 COL5A2 COL6A1 PLA2G2A HIF1A VTN ALDH1A3 COL3A1 DMKN PTGDS MT2A LGALS1 PTGER3 PRG4 CD200 CCDC80 FSTL1 THY1 CFB FBLN1 CFH IFITM3 EFEMP1 RARRES2 GYPC IFITM2 VIM COL6A2 PTGIS FLNA DAB2 SERPING1 IGFBP6 LUM MAF PTMS FN1 COL8A1 ID4 VCAM1 HEG1 CALD1 CRYAB MGP LOX RBMS1 MT1M PRSS23 NPC2 DCN GAS1 C3 TNXB SOD2 PMP22 CPXM1 DES NUPR1 PDPN MYLK CLIC4 BNIP3 CEBPB CALB2 PAPPA IGFBP4 EGFL6
Column: JEM_20230561_TableS6.xlsx-6_DGAC_scRNA-seq-Unnamed_16

Genes (85): CYB561A3 CD79A CD22 HLA-DMA PCDH12 ORAI2 CD37 NCF1 RBM20 CST1 PCDHGC3 HVCN1 BCL11A AFF3 HLA-DMB BTK CD52 FGF1 EDN2 HMX2 TCL1A BANK1 HAS2 BLK TNFRSF13C PADI1 FCMR UPK2 BMP5 SPRR2A GPR20 RASL10B NPPB ANKRD1 HLA-DPA1 RCSD1 FCRLA GNG7 CXCR4 NCCRP1 MMP10 PDZRN4 EAF2 SCUBE3 HLA-DOB HLA-DRB1 FBLL1 FCER2 LY86 VPREB3 HLA-DRA P2RX5 DCC SLC30A10 CD79B ACTBL2 OR6A2 PCDHA12 TAC3 SLC26A5 HLA-DPB1 ARHGAP24 HLA-DQA1 SPIB HLA-DQB1 NKAIN4 RPL21 GPR173 BIRC3 POU2F2 PCDHA9 KCNMB2 KRT79 MEF2C LTB IRF8 NPY CD19 CD72 MS4A1 FCRL1 C4B PRTG CD74 LAPTM5
Column: JEM_20230561_TableS6.xlsx-6_DGAC_scRNA-seq-Unnamed_17

Genes (74): SYNM GATAD1 RPL23A KRIT1 IGF1R UNC45B DTX1 ANKIB1 CEACAM6 SIAH3 CAPZA2 NCBP2 IGFBP3 ADM SULT1C2 CLDN4 AGR3 PLA2G2A CRYGN HSPA1A TTC24 SMCHD1 KRT18 GIPC3 CST3 SSTR3 CAV2 MT-ND4 REG4 MT-CO1 MT1X MT-ATP6 CLDN5 RADIL FOS TIMP1 ANKRD36C VEGFA ASB15 WFDC2 TFF3 CRIP1 MET GML TPPP3 PHGR1 IFI27 COXFA4L3 SDC1 PEX1 ACTB DUSP4 HEXIM1 KRT73 APOL1 S100A6 RNF175 CXCL5 LRRC28 PM20D1 RPS6 FTL PLAT KRT19 CALB1 DPEP3 CAV1 CDCA7L CDK6 FLT4 RNMT GOLGA8A LAPTM4A PI3
Column: JEM_20230561_TableS6.xlsx-6_DGAC_scRNA-seq-Unnamed_18

Genes (87): CD80 MMP9 BMP5 LINGO2 HAS1 FCGR3B PRR9 KRTAP2-3 NPY LAYN HSD3B1 HSD11B1 TREML1 GNG11 MT3 SMIM43 SLAMF9 IL24 PTGFR OLFML3 DIRAS1 CCL22 PTX3 KLK5 TMIGD3 LGALS12 ALPK2 PGA5 CRTAC1 PLD5 C6orf15 OLFML1 SPRR2D RAB39A SPANXB1 SPARCL1 SCUBE3 MS4A14 VGLL3 HGF FPR2 MAB21L2 VEGFC FGF19 HMX2 RNASE3 CXCR1 UPK2 KRTAP3-1 SLC12A5 NOVA1 CPXM1 TSHZ3 TWIST1 SPRR2A CXCL12 NPPB KRT5 PPBP KCNK13 FGF1 VENTX RPRM MGAT4C FAP PPP1R17 CLEC4D IL13RA2 GDF5 DRC11 HP HCAR3 ASGR2 CD1A ELANE PCDH12 IL10 ALOX15 CCR3 KCNMA1 S100A7 DEFB4A UPK3B ADAMDEC1 TMEM255A MCEMP1 AGRP
Column: JEM_20230561_TableS6.xlsx-6_DGAC_scRNA-seq-Unnamed_19

Genes (62): DDIT4L GLB1L3 STMN3 KRT1 GML LCK CDHR1 SLC4A10 RBP1 LDHB TENM1 RGPD3 LRRC63 CLEC17A IL2 SSTR3 LTB PHLDA1 CAPZA2 ZDHHC19 ANXA1 IL5RA SIAH3 TMEM244 OCM CCR7 TUBB3 MAL GIPC3 RNF175 AKAP12 HEMGN DPEP3 LZTS1 ASB15 CXCR5 HPGD ACTB KLHL34 UNC45B SNRPN NEFM LGALS1 LINGO2 TGFBI PRCD DMKN CLDN5 GREM2 AREG GRAPL CALY GAL ANKRD55 IL7R KRT72 HSF5 SELL KRT73 SKAP1 TTC24 LCN10
Column: JEM_20230561_TableS6.xlsx-6_DGAC_scRNA-seq-Unnamed_20

Genes (86): AQP3 TP53INP1 CD74 RNASE6 HCLS1 HSH2D SRGN BTK JCHAIN CCDC180 DERL3 HERPUD1 B2M CD48 GNG7 CD38 P2RX5 CD27 EAF2 NCF1 CD79B FKBP11 FCRL5 PRDM1 ITM2C KLF13 TRAF3IP3 ICAM3 RAC2 MEF2C CHST12 IRF4 GMFG CYTIP S1PR4 RPL21 ISG20 ADAM19 VIM LSP1 TNFRSF13B TNFRSF17 CCDC50 PALM2AKAP2 CCDC69 NCF4 LGALS1 ARID3A LY96 EVI2B BLK TCF4 NXPE3 ENTPD1 CD19 EMP3 PNOC BASP1 CD79A ITGA4 TMEM156 ZBP1 MEI1 SLC2A5 CFLAR GPX7 MZB1 LIMD2 HCST HLA-B CD180 LILRB4 CD52 ANXA6 EIF1AY TXNDC5 LIME1 SEC11C RPL3 PIM2 LDHB GYPC CCR10 ITGB7 SLAMF7 EDEM1
Column: JEM_20230561_TableS6.xlsx-6_DGAC_scRNA-seq-Unnamed_21

Genes (62): SPRR2D GLB1L3 UNC45B HSPB1 HPR PPP1R15A PLD5 FGF1 PMCH DPEP3 DTX1 SELP FOS SLC38A2 PTGFR FLT4 CDHR1 FOSB SPANXB1 NR4A1 ISM1 ANKRD7 RFPL2 VPREB1 NCAM2 LZTS1 CLEC17A JUNB GADD45B BMP5 HSPA1B KCNK17 TCL1B REDIC1 RNF175 KLF14 HMX2 KRT73 TWIST1 DDIT4L SYCE1 SLC12A5 TTC24 IL2 CD1A LMOD1 MAB21L2 IL24 DEFB4A ZNF835 PLCG2 EGR1 C6orf15 FGF19 GIPC3 LINGO2 UPK2 ECSCR CH25H IL21 IFRD1 CLDN5
Column: JEM_20230561_TableS6.xlsx-6_DGAC_scRNA-seq-Unnamed_22

Genes (99): PRKCH LGALS1 CD48 WAS ZNF683 HLA-DRB1 CD7 CD3E UCP2 PPP1R18 ANXA6 SUN2 CD37 GIMAP4 LSP1 CD8B WIPF1 CLEC2B MYO1F RPS4Y1 FYN EMB HCLS1 GMFG RPL3 ITGB7 HLA-DRA ZAP70 CD96 PSMB9 LIME1 NKG7 FMNL1 LAT MFNG VIM ICAM3 STK17A RBPJ CNN2 MT1F FNBP1 HLA-DPB1 TRAF3IP3 GBP2 RGS10 NCOR2 GPSM3 LCP1 EMP3 MAP4K1 CD74 SUSD3 ADA CXCR3 S100A4 HLA-B HOPX ISG20 TBC1D10C CD53 S1PR4 PPP2R5C VAMP5 SRGN CLIC3 BIN2 GYPC HLA-DPA1 ARRB2 MSN PTPRC EVL IL2RG CD8A HCST RAC2 ELOVL5 LDHB TGFB1 MYO1G GZMM LITAF KLRK1 HMGB2 ITGA4 SIT1 MT2A LAPTM5 CD2 B2M LYAR CD3G ACTB CD52 LIMD2 CD3D LCK CCL5
Column: JEM_20230561_TableS6.xlsx-6_DGAC_scRNA-seq-Unnamed_23

Genes (98): SPI1 FCGR2A CD86 CST3 RGS10 HLA-DQA1 CARD16 NAGK LYZ GSTP1 HLA-DPB1 RPL26 CD72 VIM TUBA1A HCK IFI16 FTH1 LSP1 HCLS1 BASP1 NPC2 FCGR2B LGALS2 HLA-DRB5 CASP1 HLA-DPA1 HLA-DRA FOS CD1D GLIPR1 RNF130 UCP2 LIMD2 C1orf162 HLA-DOA HLA-DQB1 LST1 CTSS MEF2C PTPN6 HLA-DMA EVI2B MNDA PHACTR1 IGSF6 LCP1 GAPT PLD4 HLA-DMB RPS3A PLEKHO1 CD33 CLEC10A RPS6 AIF1 CD1C HLA-DRB1 ITGB2 IFITM2 CD74 CCDC88A HLA-DQA2 CD1E CD53 CFP CPVL GMFG TYMP IFITM3 MS4A6A ACTB MRC1 FGL2 LY96 JAML RNASE6 AP1S2 EVI2A SAMHD1 FCER1G FCER1A IFI30 TNFSF13B CSF2RA RGS2 LGALS1 CD68 IGFLR1 RPL34 GPSM3 LAPTM5 SRGN CLEC4A TYROBP PSAP CD37 LY86
Column: JEM_20230561_TableS6.xlsx-6_DGAC_scRNA-seq-Unnamed_24

Genes (94): HMGB2 SPINK1 RPS12 EGR1 H4C3 TCL1B MIA TMC5 REG4 RRM2 CEACAM6 TM4SF4 EFHC1 PDCD7 PTMS PHGR1 MT1G FOSB NHLRC3 TACSTD2 MT1X MT-CO2 AGR3 TFF2 CTSB KLF2 RARRES1 UBE2S KLK10 KRT19 AQP5 HES1 KRT18 KRT7 KRT23 S100A6 HHEX UBE2C LAIR2 BAG3 MT1F CCDC50 SERPINA1 CD9 KRT73 ADIRF CD44 EEIG1 LCN10 CRIP1 H1-10 MT1E ZDHHC19 TXNDC5 APIP S100A14 MT-ATP6 KANSL1 CDHR2 TOP2A TPPP3 MT-CYB MT1H NEFM DCLRE1C MUC5AC MT2A TIMP1 MT1M ATF6B MT-CO1 UNC13D FBP1 KLK7 LYZ CST3 KLK6 IFI27 ZNF518A COL17A1 LCN2 TACC1 PTTG1 ID2 MT-ND3 IGFBP4 GSTP1 RPS4X MT-ND4 FTH1 CKS2 TSPAN8 AGR2 ID3
Column: JEM_20230561_TableS6.xlsx-6_DGAC_scRNA-seq-Unnamed_25

Genes (98): CST3 AP1S2 SPIB CTSS CHD9 SRGN IRF8 ALOX5AP HLA-DMB CSF2RA LILRB4 JAML IL3RA LRRC26 PSAP PLAC8 HLA-DQB1 PTGDS MX1 CLEC4C SP110 TGFBI HERPUD1 CXCR3 LAMP5 HLA-DPB1 MS4A6A PHACTR1 UCP2 FCER1G CLN8 SAMHD1 CCDC50 TYROBP GZMB PLD4 HLA-DQA1 STMN1 SEC61G DCK CD4 PRKCB PLEK CD36 IRF7 PTPRE CD68 CLIC3 CD37 RAC2 MEF2C NPC2 HLA-DRB1 RNF130 JCHAIN FTH1 LY96 LSP1 CYTH4 BCL11A RUNX2 CYB561A3 SLC15A4 SCT LGMN DNASE1L3 SERPINF1 LILRA4 ARID3A NCF1 CSF2RB GNG7 NOS2 CCDC88A CTSB RNASE6 IFI44L PPP1R14A ZFAT HLA-DRA MAP1A GAPT TPM2 CD74 PACSIN1 SELL MZB1 MPEG1 HLA-DPA1 RGS1 TNFSF13B IGFLR1 PTCRA LDHB DERL3 HLA-DMA TCF4 ITM2C
Column: JEM_20230561_TableS6.xlsx-6_DGAC_scRNA-seq-Unnamed_26

Genes (82): RGS5 H1-10 IFI6 TTC24 FTH1 LAMB3 HES4 TPM2 PSCA CDO1 MYO15B UNC13D CDK5RAP3 SLC5A5 KRT73 H4C3 HPCAL4 H1-0 DGKZ CRIP1 UBE2S MUC1 KRT18 CLEC17A NPW PILRB WNT7A KRT1 CLDN18 IGFBP2 RAD9A ISG15 IFI27 CYTH1 CST3 UBE2C KRT7 LAMA3 TMC6 POC5 PRAP1 RPL21 PGC MT-CO2 LYZ PPP1R14A MT-ATP6 GSTP1 NEFM ENC1 FTL OLFM4 ZDHHC19 SIAH3 SPINK1 PSAP RAMP1 MDK KLHL34 APOA1 SLPI MT-ND4 RPS27 TIMP1 RPS4Y1 RPS12 POLK TFF1 COL19A1 S100A14 MSMB BPIFB1 FLT4 NFKBIZ CLDN5 CXCL17 TCL1B MT-CO1 GIPC3 PRSS2 PRSS1 H1-2
Column: JEM_20230561_TableS6.xlsx-6_DGAC_scRNA-seq-Unnamed_27

Genes (91): FAP PTGFR KRTAP3-1 SPARCL1 CBLN2 TFPI2 RASL10B KLK6 NKAIN4 KRT23 SFRP4 SPRR2A PCDHA12 HMX2 DPYS RRAD HAS1 SCUBE3 NPY SLC8A2 LHX9 OLFML3 TIPE3 MMP10 PCOLCE2 MAB21L2 MMP12 PCDHGA7 DEFB4A RBM20 EREG DSG1 VEGFC OLFML1 C4B S100A7 AKAP12 GDF5 BMP5 UCHL1 VGLL3 VTN IGFBP1 BTBD17 TUBB2B SPRR2F C6orf15 NPPB CALB1 SPRR2D NOS2 TIMP3 KCNMA1 PAEP CST1 CHST1 PCDHA9 PLAU PCDHGC3 FDCSP FGB KLK5 PRR9 BDKRB1 NCCRP1 GRIK2 C11orf96 GKN1 FGF19 SPRR3 PLD5 CXCL14 KRT6A ACTBL2 KRTAP2-3 DNER PRTG HSD3B1 AOC3 GPR173 MMP9 SPRR1B FGF1 RBP1 CRTAC1 HAS2 OR6A2 ANKRD1 UPK2 SCG2 KRT79
Column: JEM_20230561_TableS6.xlsx-6_DGAC_scRNA-seq-Unnamed_28

Genes (89): NCCRP1 GPR173 C6orf15 RASD2 TUBB2B SPRR2A GDF5 RBM20 MT-CYB PRTG MT-ND4 FGFBP1 C11orf97 SPRR2D DPF1 TMPRSS11E CBLN2 PADI1 SPRR1B CXCL14 FGG PCDHA12 PCDHA9 PLD5 KLK6 KCNQ3 SFRP4 IGSF11 OLFML3 KRTAP3-1 RBP1 PAEP NPY DLX1 GPR20 SPMIP5 NCAM2 KRTAP2-3 DSG1 SLC30A10 DHRS2 CASKIN1 C12orf56 C4B EREG DKK1 SCUBE3 NKAIN4 STK32B CFAP206 RASL10B PCDHGA7 KLK5 ART5 NPPB ACTBL2 MMP9 AKAP12 KRT79 PI15 WSCD1 PDZRN4 ADCY10 BRINP2 DCC DEPDC7 KRT6A SHBG OR6A2 HAS2 BMP5 EDN2 UPK2 TAC3 CRYBA2 KCNMA1 PFN4 MMP10 PCDHGC3 FGB FGF19 FGF1 SGCA EMILIN3 PTGFR ASPN CXCL10 HMX2 ANKRD1
Column: JEM_20230561_TableS6.xlsx-6_DGAC_scRNA-seq-Unnamed_29

Genes (82): CDO1 TAS2R10 LINGO4 ECT2L NEFM MT-ND4 LYZ MT-ND5 RNF115 HES4 H1-2 MT-ATP6 HPCAL4 FCRL2 KRT1 LCN10 B3GALT2 PAX5 GPR83 PGC CCDC27 IL26 TCL1A S100A6 GPR150 MUC1 RFPL2 SERPINB10 CXCR5 SYNM AGR2 KLHL14 CLEC17A REG3A COL19A1 RPS12 LZTS1 KRT19 MT1X RPL3L CAPZA2 RAP1GDS1 SCAND3 FNDC5 CAPN11 GSTM3 NEFL RDX MT1G WNT7A FTL FTH1 VPREB3 NOS2 RAPGEF5 FCER2 MT-CYB CCDC116 GSTP1 PGM5 KRT18 SLC18A2 EBF1 MMRN1 ABCB1 ELANE AMZ1 MT1E ZDHHC19 CACNA1G CLDN4 ZC3H11D PAGE5 ISX CST3 IFI6 TCL1B FCRL1 KLHL34 FABP2 CD22 MT-CO2
Column: JEM_20230561_TableS6.xlsx-6_DGAC_scRNA-seq-Unnamed_30

Genes (97): HSP90AA1 HMGB2 TRA2B CRIP1 RRM2 CENPF DUT NFATC2IP AGR2 CKS2 ATAD5 H1-3 CELF1 TBCD TESC RPS2 FGFR2 MIS18BP1 DCLRE1C ROMO1 HSPD1 CDC25B MKI67 CXCL3 MT-CO3 GPSM2 ADIRF UBE2C FCGBP SUGP2 MED13 GRK6 NUP107 RPS15A BUB3 STMN1 SRSF2 GSTP1 CKS1B UBB PTTG1 CTCF SLC2A4RG CDKN2D CCDC14 TACC3 PSIP1 H4C3 IER3 FABP5 RPS3 PNKP ACTB CDK5RAP2 KRT18 ANKRD11 SNRNP200 ANPEP UBALD2 EML4 LBR ID1 NSA2 MT1E RPL32 CDK1 MT-CYB PIF1 MT-ND6 KIF20B CXCL2 H1-0 UBXN11 TOP2A CCNB1 RPL37 FAM111A RPS19 LYZ H1-4 PGM2L1 HNRNPL LMF2 CDC20 KPNA2 LENG8 MCM7 NAP1L4 H1-10 TMSB10 BIRC5 TUBA1B NUP210 TK1 KLF6 UBE2S HNRNPUL1
Column: JEM_20230561_TableS7.xlsx-7_DGAC_epithelial_scRNA-seq-Unnamed_1

Genes (100): PRAP1 RPL23A RPS15A RPS3A MT-ND4L CYP3A5 FTH1 ABCG1 KLK8 CCDC88B IFI27L2 SEC61G TSPAN1 DEFB1 CEACAM5 MSLN CDKN2A TMSB10 SDCBP2 TFF1 RPS3 PHGR1 MT-CYB AGR3 MALL GSN AGR2 PLAC8 RPS14 IER3 CLTB ACTB ADIRF S100A4 ZG16B HPGD HSPB1 F3 TFF3 MDK TES NDRG1 ANXA13 CLDN4 CEACAM6 B2M RPL7 LY6E SLPI KRT7 CDHR2 CAPZA2 IFITM3 CRIP1 RNASE1 AOC1 TSPAN8 TSC22D1 TM4SF4 RPS27A GSTP1 H1-2 KRT19 ANXA2 RPS5 ANXA10 KRT18 AKR1C3 VSIG1 UBB IFI27 NICOL1 LMO7 DHRS9 MT-ND3 REG4 MET ARL14 CD9 SFTA2 SDC1 DHRS7 CAV2 AKR1B10 HLA-A TIMP1 TM4SF1 RPS6 RPL34 SLC40A1 S100A14 FABP1 HSPA1A S100A6 EIF3E MOGAT3 FTL ECM1 COL17A1 S100P
Column: JEM_20230561_TableS7.xlsx-7_DGAC_epithelial_scRNA-seq-Unnamed_2

Genes (88): OGT CAPZA2 TOMM7 DUSP4 KIF13B TNFAIP2 RAPGEF5 CDK6 ZFP36 WSB1 VPS13A HMBOX1 COL27A1 DLG1 CROT TPPP3 STEAP2 UBXN7 TRA2A SUGP2 CCDC14 SENP5 LRRC28 SARAF FAM221A TFRC TRIM31 SAT1 ANKIB1 ATP13A3 LSG1 LEPROTL1 ABCB1 PNISR ENC1 ZFP36L1 MET ANO9 GATAD1 GOLGA8A CYP4F3 FRYL PILRB ATXN2 PCYT1A CEACAM6 LENG8 RPS4Y1 CCT2 ATRX KRIT1 CPSF6 CDCA7L PLA2G2A ADD3 IGF2BP3 SRSF11 CAV2 ACAP2 N4BP2L2 SOCS2 ANKRD36C VMP1 FAM133B ATP10B CAV1 SYNM RPL37 STX16 RBM39 LAPTM4A ZNF292 DYRK2 CSAD NKTR NCBP2 CLDN4 PAK2 CCNL2 RICTOR ONECUT2 MDM2 PEX1 ARID1B VEGFA MUC13 CCNL1 TMEM44
Column: JEM_20230561_TableS7.xlsx-7_DGAC_epithelial_scRNA-seq-Unnamed_3

Genes (94): NCOR2 GYPC HLA-DPB1 STK4 VAMP2 BTG1 ANKRD44 GIMAP7 STK17A DDX5 BCL11B WIPF1 TBC1D10C CD247 ARHGAP15 CELF2 CD3G HLA-E RAC2 HLA-C GZMM GPSM3 CLEC2D VIM HLA-A CD37 B2M MYO1F LCK SRGN HLA-B CD3D EVL CCL5 MYO1G CXCR4 CD2 HCST LCP1 CD69 TXNIP GZMH PPP2R5C CD6 PTPRC SPOCK2 CORO1A ARHGDIB PTPN7 PIM1 ITGB2 GZMA N4BP2L2 RORA CTSW SELL LSP1 IL7R PIK3IP1 IL2RG ARHGAP30 IL32 ZFP36L2 CYTIP LAT EMP3 CD52 GNLY S100A4 FNBP1 EVI2B IFITM2 TRAF3IP3 CLEC2B CD53 CD7 CST7 AAK1 IKZF1 BIN2 TSC22D3 LTB LAPTM5 NKG7 GIMAP4 GMFG GZMK ACAP1 CD48 ALOX5AP SLC2A3 CD3E LIMD2 SARAF
Column: JEM_20230561_TableS7.xlsx-7_DGAC_epithelial_scRNA-seq-Unnamed_4

Genes (92): WNT1 C8orf88 SLC12A5 PNMA5 SPRR2A CSAG1 GNG11 FASLG HLA-DQA2 ESM1 IL7R UPK2 EMP3 SPINK2 CXCL12 TBXA2R CD52 CXCR4 LAYN CCL5 RBP1 NEFL TOX2 SPRR2D IFITM1 HMX2 NTS MCF2L2 CPXM1 KRTAP3-1 LGALS1 SCUBE3 SLAMF9 IGF1 ISM1 SNRPN MKX KRT81 S100A4 C5orf46 TUBB2B TTN KRTAP2-3 PLD5 C6orf15 TNFSF4 NCOR2 CD34 SALL2 ISG20 INSL3 SPI1 FGF20 CXCR6 CRCT1 MAMDC2 PGC CD3D CORO1A ALPP LKAAEAR1 ASB12 PTPRC LHX9 DKK1 VIM IL10 SAA4 ARHGAP28 TGFBI TCEAL7 TMEM121 ZNF540 NGFR LDHB BEX2 TSPAN18 ADCY10 DNER BMP5 GREM2 UPK1B EVL CD2 KIR3DL2 GPR68 FGG HSPA8 RBMS3 KRT6A NNMT TREM1
Column: JEM_20230561_TableS7.xlsx-7_DGAC_epithelial_scRNA-seq-Unnamed_5

Genes (99): RPS27 B2M CHMP1B S100P TIMP2 ADGRF1 YPEL5 PLAC8 LCN2 S100A6 TMSB10 IFITM3 ACHE BBC3 DUSP1 HLA-B UBALD2 TYMP FBXO32 LMO7 H3-3B COXFA4L3 KLF6 LIPH COL6A1 ABHD3 RPS14 SLPI KRT19 TSPAN8 RHOB MX2 SEMA3B CLDN18 KRT7 SOX4 PRSS22 GABARAPL1 CYP3A5 HLA-C SPINK1 RAB11FIP1 ISG20 CLDN3 SORBS2 GSTP1 IL32 TNFSF10 KLK11 APOL1 LAMB3 KRT17 RAMP1 SFTA2 ATF3 PSCA LITAF HSPB1 HLA-A IFI27 DUOXA2 FTH1 MUC20 ABRACL NICOL1 PNRC1 BMP2 CD55 GDF15 LAMC2 TSC22D1 SAT1 HLA-E SDCBP2 TACSTD2 PDZK1IP1 EPS8L1 ASS1 BPIFB1 PLAUR GSN YPEL3 TIMP1 ISG15 DUOX2 ZBTB20 TM4SF1 MYO6 RNF213 CLDN4 IFI6 CD9 MUC1 MDK RHOF MUC3A CFB TSPAN1 CCNI
Column: JEM_20230561_TableS7.xlsx-7_DGAC_epithelial_scRNA-seq-Unnamed_6

Genes (93): SYT8 MT-CYB TSHZ2 MUC4 ARID5B DPYD GPM6B SPINK7 APIP TNFRSF6B DGKB CXCR4 ASS1 SLC38A11 C3 RNPC3 IKZF1 PTPRC KRT7 GOLGB1 SNCG ALDH1A2 PNISR GLIPR1 ERN2 DENND2D UBASH3B SYTL1 SATB1 PTGER2 OFD1 FAS CYGB LUC7L3 POLR2B TMC5 IL7R RPL22L1 AKR1C3 UPF2 ALDH3A1 ZNF83 GABRP CXCL3 ERICH1 ABTB1 MYO6 CDKN1A KLK11 SPSB3 LCN2 CCND2 ODF2L RHOF MT-ND2 TXNIP ACAP1 S100A2 ADH1C TPRG1 TM4SF4 HOXB2 CYP2W1 COL6A1 MT-ND3 CD44 SPINK5 SUSD3 P2RX5 ID1 CHD9 EIF3L GDF15 SOX5 GOLGA8B TAF1D TTLL3 TMIE LY6D NEMF SEMA3B MT-CO3 FXYD5 MTMR4 GOLGA4 MMP7 CES1 NEFL ARHGEF10 RIMKLB CXCL1 NKTR N4BP2L2
Column: JEM_20230561_TableS7.xlsx-7_DGAC_epithelial_scRNA-seq-Unnamed_7

Genes (96): DDX17 TFRC MDK PIGR STEAP2 SLC40A1 GDF15 ADH1C PCSK1N SAT1 CES1 CA2 TMEM44 TSPAN8 MSLN RPL32 ADIRF PGM2L1 ATP13A3 CXCL3 ALDH1A1 TMC5 CPS1 RPS19 CXCL2 HECTD1 RPS15A TFF2 CCT2 IFITM3 TM4SF20 TNFAIP2 IGFBP2 WFDC2 FCGBP PNISR LIME1 MUC1 GABRP TRAK1 MTMR4 FOXP1 NCBP2 LCN2 RPS14 OLFM4 MT-CO3 H1-0 MUC20 SPINK1 TFF3 AGR2 FRS2 RPL9 FOLR1 AOC1 MT-ND3 ASCL2 ANPEP MT-CYB ORM1 MDM2 PDIA2 SLC6A8 PTGDS TNFRSF6B FTL PIGX STAT3 ZKSCAN1 DYRK2 PAK2 TRIM56 MED13 NDRG2 DMBT1 LYZ MT-ND4L PCSK7 ONECUT2 SULT1C2 ATP10B ACAP2 KDM5B RPS2 PCYT1A RPL34 IDH1 MT-ND2 CTSS KIZ TNK2 SENP5 DLG1 TAPBP POLR2J3
Column: JEM_20230561_TableS7.xlsx-7_DGAC_epithelial_scRNA-seq-Unnamed_8

Genes (94): NSA2 GSTP1 SEC61G FAM133B TRIM31 TOMM7 CDCA7L RPS15A ENC1 KRT19 SUGP2 GAL SMG1 GOLM1 FTL ONECUT2 HSPD1 RNF145 ABCB1 AGR2 ROMO1 TPPP3 RPS2 IFI27 KRIT1 DYNC2I1 KLF6 MET SPINK1 ASCL2 GLG1 MTMR4 TESC MT1X WFDC2 CXCL3 SDC1 IFITM3 UBB CRIP1 S100A6 RPL22L1 S100A14 MT-ND6 MT-CO3 RHOB TRIM44 TAF1D DUSP4 ADIRF TMSB10 ANXA10 FABP5 VEGFA FCGBP S100P RPL37 RAPGEF5 ANXA2 MED13 SULT1C2 RND3 TMC5 FAM221A MT-ND3 HSP90AA1 RBM39 CDK6 VMP1 ID1 CELF1 HMBOX1 FGFR2 IGF2BP3 SNRNP200 TFRC GATAD1 ANKRD11 WDR11 LYZ LAPTM4A IER3 ADH1C MT-CYB TFF3 ANKIB1 ANPEP LENG8 RPS19 NDRG2 KRT18 MT1E MT-ND2 AGR3
Column: JEM_20230561_TableS7.xlsx-7_DGAC_epithelial_scRNA-seq-Unnamed_9

Genes (100): ACTB HERPUD1 HSPA8 HSP90AA1 CD320 XBP1 CA2 DUT KRT18 RPL9 PTP4A3 MT1X SLC39A8 RDX MUC6 TOMM7 GRAMD1A AQP5 BEX2 MCM7 GSTM3 ID1 NTS LYZ SYNGR1 SH2D2A GLUL EAF2 RAMP1 RPS19 REG1A PHGDH NCOR1 PTGER2 FERMT3 TMEM175 VCAN TUBA1B ALB CKS1B FTL G0S2 TESC CTSH UBB TTC19 GPS2 IGFLR1 THEM4 SLC6A19 RPL7 RPS2 AGR2 IDH1 QTRT1 CDKN2A CENPV S100P GOLM1 HEXB FKBP11 HSPA5 DMBT1 TFF1 RPS5 EIF3E ABHD17A MFGE8 ID3 GSTK1 CDCA7L MUC1 FST SEC61G PPOX STMN1 BEX5 CCM2 TMX4 HSPB1 CKB MT1F SLC2A4RG UBE2E2 CBX6 GSTP1 CLDN18 POLR3GL SNRPN PGC IQGAP2 HAX1 RAB27A FTH1 SDR39U1 USP48 LYAR ALDH1A1 BIN1 FABP5
Column: JEM_20230561_TableS7.xlsx-7_DGAC_epithelial_scRNA-seq-Unnamed_10

Genes (99): MKI67 KLHL42 HLA-C DUSP4 PRAP1 EIF1AY RPS4Y1 RGS10 LAMA3 RGS5 TFF1 RRM2 MRPS35 ST3GAL1 TK1 KRAS TIMP1 UPP1 TMSB10 KRT19 KLK7 EGR1 IFI6 TUBA1B CMAS S100P BIRC5 SLC5A5 H4C3 TUBB3 CKS2 HMGB2 RNASET2 PSCA SPINK1 RPS27A PRSS1 IER3 CDHR2 RPS14 TPM2 CRIP1 KRT7 UBE2C FTL MSMB GAL ANXA10 AKR1C3 LY6E PLAUR CDK1 HSP90AA1 HLA-A DUSP2 STMN1 LDHB H3-3B ANXA2 APOA1 RPL37 ISG15 PRSS2 DNAJB1 UBALD2 NPW AKR1B1 IGFBP2 MCL1 BMAL2 MCM7 CCK GSTP1 H1-2 IFI27 UBE2S RPL32 RPS19 CLDN18 DNAJA1 SLPI CLTB FABP5 S100A6 AKR1C2 S100A14 DUT HES4 SFTA2 MDK TUBA4A KLK8 CYTH1 ABRACL RPS5 FTH1 KPNA2 LAMB3 RPL7
Column: JEM_20230561_TableS7.xlsx-7_DGAC_epithelial_scRNA-seq-Unnamed_11

Genes (100): HEXB RBBP6 EIF3E ID2 ACTB TUBA1B ALB TRA2B CCDC18 CKS1B TTC19 STMN1 GSTP1 CTSH CENPV CCAR1 UBE2C KIF20B DNAJA1 UBE2S NSA2 CKB CKS2 SRSF7 NCOR1 TESC CDC20 RPL9 ALDH1A1 S100P HSPB1 BIRC5 H2BC11 FABP5 HSPA1A HSPD1 KPNA2 SEC61G U2SURP BUB3 KRT18 MYC AGR3 HSP90AA1 GSTM3 CDC25B PGC GRK6 HSPA8 FTH1 DDX3X MRPS35 UBB TOMM7 USP48 AGR2 RPS5 CA2 RPL7 LYZ FTL RPS2 CD320 TRIM59 HAX1 PTTG1 XBP1 ENC1 HSPA5 KTN1 LBR SUN2 CDKN2A MMP1 HES1 IDH1 LYAR LAPTM4A IQGAP2 UGP2 SLC6A19 NTS HMGB2 BEX5 RPS3 SCLT1 DNAJB6 YTHDC1 NAA15 MKI67 CENPF CDK5RAP2 RPL23A WDR74 TACC3 CCNB1 HNRNPH3 TOP2A GPSM2 ESF1
Column: JEM_20230561_TableS7.xlsx-7_DGAC_epithelial_scRNA-seq-Unnamed_12

Genes (93): SOCS2 CAPZA2 HEXIM1 CSAD IFI27 FTL KIF13B PRCD RNMT JUNB ANKIB1 SDC1 CLDN4 RPS6 SMCHD1 PEX1 SNRNP200 CDCA7L MALL CAV2 KRT19 RPS4Y1 CAV1 ATP10B MT1X AGR3 CEACAM6 LRRC28 LPIN2 TFF3 PTPN2 RPS19 NCAM1 KRT18 ADM ID1 KRIT1 F3 SLC20A1 CXCL5 ANKRD12 COXFA4L3 RPL37 VMP1 PI3 RPL23A ITGB1 IGF1R ZNF208 PLA2G2A CHMP1B HSPA1A RTP5 MET GOLGA8A LAPTM4A GATAD1 ACTB IGFBP3 S100A6 ANXA2 TMSB10 CDKN2A CDK6 TRABD2A TTC23 DUSP4 GABRP APOL1 TOMM7 SYNM PHGR1 WSB1 SYCP2 MSI2 PLAT CALB1 ANKRD36C IER2 REG4 MT-CO3 FAM133B ZFP36L1 CRIP1 SULT1C2 TPPP3 MT-ND2 TIMP1 FOS JUN NDRG1 VEGFA SS18
Column: JEM_20230561_TableS7.xlsx-7_DGAC_epithelial_scRNA-seq-Unnamed_13

Genes (99): ROBO4 AKR1C1 FABP5 EREG KRT6A KLK5 BAG2 AKR1B10 RBM20 RPL22L1 HSPB1 NOS2 GPC6 RGS5 SPRR2D UBE2C TFF1 AREG LY6D SPATA9 LGALS1 CCT2 LAYN KRT18 NRG1 AKAP12 CKS1B MT1E MRPS35 GAL TUBB2B ARSI CKS2 HMX2 PLD5 HPGD PPP1R14A RRM2 TGFBI KPNA2 TK1 ACTB RASL10B CDC20 HSP90AA1 PHLDA1 TUBA1B MAMDC2 ORM1 CAPZA2 FSD1 HSPA8 CDK1 KLK6 IGFBP6 TUBB3 ANXA2 ZNF365 FTH1 RBP1 KRTAP2-3 HSPD1 RPS2 PTTG1 STMN1 ALDH3A1 PRTG CCNB1 RPL7 DNAJA1 TOP2A AKR1C2 ARHGEF25 BMP5 S100A6 C6orf15 FTL SUGCT PTGR1 GSTP1 HMGB2 UPK2 SCUBE3 PAPPA FGF20 KRT19 CALB1 LYZ DKK1 KRTAP3-1 BIRC5 ANXA10 MMP7 TPM2 FABP1 MKX KRT7 HLA-DQA2 TENM3
Column: JEM_20230561_TableS7.xlsx-7_DGAC_epithelial_scRNA-seq-Unnamed_14

Genes (98): LGALS1 SFTA2 CD55 SERPINA1 IL2RG HPSE C12orf57 FXYD5 RPL21 HLA-B PRAF2 RPS4Y1 SOD2 MSI2 KRT23 ERGIC2 MX2 TIMP1 IFI27 RNASET2 CTSH IRF9 SH3BGRL IFIT3 IFI6 GABARAPL1 NICOL1 USP11 SPINK1 DMKN ISG15 AKR1B1 CD9 PLAC8 BNIP3 CD74 NNMT PAIP2 CASP1 ABRACL RPL23A RCAN1 LIPA CEP15 MAD1L1 AGR2 LYZ S100A4 TFF2 SLPI TFF1 BPIFB1 MUC3A EIF3E LITAF TNFSF10 CFB RPS27A ARHGDIB LY6E IGFBP3 TESC TCF25 MYL9 STING1 SIX3 MIA HLA-A TFF3 CARD16 PTMS RPS14 KRT17 ELOVL5 IGFBP2 EPSTI1 TPM2 UPK1B ICAM3 AGR3 MACROD2 FAM107B SPINK2 LDHB SERPINA3 OLFM4 EIF1AY HEXB WFDC2 RPS5 PRNP APOL1 ACP5 IFITM3 IFITM2 GAL HLA-DRB1 MX1
Column: JEM_20230561_TableS7.xlsx-7_DGAC_epithelial_scRNA-seq-Unnamed_15

Paper: PMC10899090 (part 1 of 2)
